Source: Rummagene, which extracts columns of genes from supplementary tables. Genes are given as human symbols even where the study used another organism, and not in the table's order.

Genes (8): CEACAM8 KLRB1 CD4 SDC1 CD8A CD19 PTPRC CD14
Column: media-2.pdf-0-Antibody

Paper: PMC11370545
